Source: Rummagene, which extracts columns of genes from supplementary tables. Genes are given as human symbols even where the study used another organism, and not in the table's order.

Genes (859): AAMP ABCD4 ABHD11 ABHD18 ACAA1 ACBD6 ACIN1 ACP1 ACSL5 ACSS2 ACTN4 ACTR1A ADAM10 ADCK5 ADD3 ADGRE2 ADGRE5 ADGRG3 AGPAT4 AGTRAP AHI1 AKAP10 AKR1A1 ALAS1 ALDH3A2 AMBRA1 ANAPC11 ANAPC15 ANAPC16 ANKHD1 ANKRD17 ANXA2 ANXA5 AOAH AP1G1 AP1G2 AP2B1 AP3S1 AP5Z1 APAF1 APBB3 APH1B APLP2 APTX ARFGAP2 ARFIP1 ARFIP2 ARFRP1 ARHGAP30 ARHGAP9 ARID4A ARID4B ARL16 ARL4A ARL6IP4 ARNT ARPC2 ARRB1 ASAH1 ASGR2 ASNS ASPH ATE1 ATG13 ATG4B ATG5 ATG7 ATL3 ATOSB ATP2C1 ATP5MF ATP5MG ATP5MK ATP5PB ATP9B ATXN1 ATXN3 BANP BARD1 BCAP29 BCL2A1 BCL7B BECN1 BEST1 BFAR BIN1 BIN3 BIRC3 BNIP2 BORA BPTF BRD7 BRD9 BTAF1 BTBD1 BTD BTF3L4 BTG3 BTN3A2 C12orf57 C1orf162 CALML4 CAMK2D CAMTA1 CAP1 CAPG CAPN7 CAPZA1 CARD19 CARD8 CARS1 CASP3 CASP4 CASP8 CAST CATSPER1 CBLB CBLL1 CC2D1A CCDC18 CCDC186 CCDC88A CCL4L2 CCNL1 CCNL2 CD109 CD163 CD164 CD300A CD33 CD44 CDA CDC27 CDC37 CDC42 CDC42SE1 CDC5L CDK5RAP1 CEP63 CEP83 CERT1 CES1 CFLAR CHD2 CHD8 CHIC2 CHKB CHURC1 CIAO2A CIRBP CKLF CLCN6 CLEC16A CLEC4E CLEC5A CLEC7A CLINT1 CLK4 CLN3 CLTC CMC1 CNBP CNOT1 COP1 COPZ1 COQ10B COX20 CPSF4 CRADD CRCP CREB1 CRELD1 CREM CRTC2 CRYBG1 CSNK1A1 CSNK2A1 CTBS CTNS CTSA CTSB CTSS CWC25 CWF19L1 CXXC1 CYB561A3 CYBA CYLD CYRIB CYTH4 DAGLB DALRD3 DCAF11 DCAF8 DCLRE1C DCTD DCTN2 DDIT3 DDX27 DDX46 DDX5 DDX50 DDX55 DENND10 DENND4A DENND5A DEPDC5 DFFA DGKA DGUOK DHDDS DHRS9 DHX15 DHX35 DLGAP4 DLST DMAC2L DMTF1 DMXL2 DNAAF1 DNAJC3 DNAJC7 DNMBP DOLPP1 DPH2 DPP8 DTNBP1 DTX2 DVL2 DYNC1LI1 E2F6 EED EEF1D EEF2KMT EGR2 EIF4A2 EIF4G1 EIF4G2 ELF2 ELK3 ELOF1 ELP2 EMC1 EMC7 EMC9 EMSY ENDOV ENOSF1 ENTPD6 EPB41L3 ERBIN ERCC1 ERCC3 EWSR1 EXOSC9 FAM120B FAM13B FAM204A FARP2 FBXL4 FBXO38 FBXW11 FCGR2A FCGRT FGR FIBP FIP1L1 FLOT1 FLVCR2 FNBP4 FNDC3B FOXN2 FOXP1 FRMD8 FRS2 FSD1L FUCA2 FUS FYRD1 G2E3 G3BP2 GABARAPL1 GADD45A GADD45B GALK2 GAPVD1 GAS2L3 GDAP1 GGA3 GIGYF2 GIT2 GLMP GLRX3 GLYR1 GMPPA GMPR2 GOLGA4 GOLT1B GOSR1 GOSR2 GPANK1 GPBP1 GPBP1L1 GPR137 GRN GSAP GSTO1 GTF2A2 GUK1 GUSB GZF1 HBP1 HBS1L HDAC2 HERC4 HERC6 HIF1A HLA-B HLA-DMA HLA-DRB1 HMGCR HNRNPA2B1 HNRNPC HNRNPD HNRNPDL HNRNPH1 HNRNPH3 HPS1 HPS5 HSD3B7 ICE2 IDH3A IFI16 IFI44 IFT88 IGFLR1 IKBKE IL10RA IL1RN IL31RA IL4R ILF3 IMMT INO80C INTS12 INTS13 INTS14 INTS4 INTS8 IP6K2 IRAK4 IRF1 ITCH ITPR1 JMJD1C JOSD2 KANSL2 KARS1 KAT6A KAT7 KATNIP KDM4A KIAA1191 KLHDC3 KLHL8 KMT2C KPNA1 KXD1 LACC1 LAIR1 LARP4 LDLR LGALS9 LIG4 LILRA2 LILRB2 LILRB3 LIN54 LMBRD1 LMF2 LNPK LRCH3 LRRFIP1 LSM7 LSM8 LST1 LUC7L LY6E LY96 LYPLA1 LYRM1 M6PR MANBA MAP3K8 MAP4K4 MAPKAP1 MARCHF6 MARCHF7 MARK3 MCTP1 MED13L MED17 MED6 MEF2C MEI1 METTL16 METTL5 MFF MFSD8 MGAT1 MIA2 MICAL1 MICOS10 MIER1 MINDY3 MIS18BP1 MLF1 MMP19 MPV17 MRPL18 MRPL52 MRPL55 MRPL9 MRPS18C MRRF MS4A6A MS4A7 MTERF1 MTFR1L MTHFD2 MTHFD2L MTIF3 MTMR10 MTMR14 MTMR2 MTMR3 MTO1 MTSS1 MUTYH MVP MX2 MYCBP2 MYNN MYO1G N4BP2L1 NAA60 NABP1 NAE1 NAMPT NAP1L4 NASP NBN NBPF14 NCF2 NCOR2 NDE1 NDEL1 NDUFAF1 NDUFAF7 NEDD9 NELFE NEU1 NFKB2 NGLY1 NKTR NLRP1 NLRP3 NME6 NOAZFP NOLC1 NOP16 NOP53 NPC1 NPL NPLOC4 NPRL2 NR1H2 NR2C2AP NR4A1 NR4A2 NRG1 NSRP1 NSUN2 NSUN4 NT5C2 NUCB2 NUMA1 NUP50 NUP58 OCIAD2 ODF2 OGDH OLR1 OPTN OXA1L P2RX4 PAK1IP1 PALM2AKAP2 PAM16 PANK4 PAPOLA PARP2 PBRM1 PCBP2 PCGF3 PCK2 PCM1 PCNX4 PCSK7 PCYT1A PDCD6 PDCL PDE4DIP PDLIM7 PDP1 PECAM1 PELI1 PEX16 PFDN5 PFKL PGM3 PGS1 PHC1 PHC3 PHF1 PHF20 PI4KB PID1 PIGG PIGT PIK3CB PIK3R6 PILRA PKM PLD3 PLK3 PLPP5 PLPPR2 PLSCR1 PLXNB2 PNPLA8 POC1B POGK POLB POLG POLK POLR2D POLR2J3 POLR3C PPHLN1 PPIH PPP2R5C PPP3CB PPP4C PPP4R3B PREB PREPL PRG2 PRKAR1A PRPF18 PRPF39 PRR13 PRR14L PSMA3 PSMD12 PSMD4 PSMG4 PTGR1 PTGS1 PTMA PTPRC PUM1 PXN QARS1 R3HCC1L RAB31 RAB5IF RABGGTB RABL2B RAC2 RAD51D RALY RAPGEF2 RASGRP2 RASSF4 RBM23 RBM39 RBMS1 RBPJ RCE1 RESF1 RFWD3 RGS13 RHBDD2 RHEB RILP RNASEH2B RNF10 RNF13 RNF144B RNF34 RNFT1 RPE RPL41 RPL7L1 RPP14 RPRD1A RPRD2 RPS6KB2 RPS9 RSRC1 RSRP1 RTCA RUFY1 RUSC1 RWDD3 SAFB SAMD9L SAP30BP SAR1A SARNP SCAMP1 SCAMP2 SCYL2 SDHAF2 SDR39U1 SELENOF SEPTIN2 SEPTIN7 SERBP1 SERGEF SERPINA1 SERPINB2 SERPINB6 SETX SFI1 SGMS1 SGPL1 SGSM3 SH3BP2 SHLD2 SIGLEC10 SIPA1L1 SIRPB1 SIRT2 SKIC2 SLAMF7 SLC11A1 SLC25A16 SLC25A19 SLC25A26 SLC26A6 SLC2A3 SLC35A5 SLC35D4 SLC35F5 SLC36A1 SLC39A9 SLC3A2 SLC43A3 SLC50A1 SLC68A1 SLC6A6 SLC71A2 SLC7A7 SLC9A8 SLFN12 SLTM SLU7 SMAD2 SMARCB1 SMG7 SMIM29 SMNDC1 SMPDL3A SNRNP70 SNRPN SNX11 SNX16 SNX20 SNX5 SP100 SPAG9 SPECC1L SPG11 SPNS1 SPOP SREK1 SRPK2 SRRT SRSF3 SRSF7 SSBP1 SSR2 ST3GAL1 ST3GAL6 ST8SIA4 STAM2 STARD3 STAT3 STAU1 STX16 STX4 SUPT20H TANGO2 TANK TAPBP TARBP2 TBC1D22A TCERG1 TCF7L2 TDP2 TENT2 TEP1 TFPI TGIF1 THADA THAP12 THEMIS2 THOC1 THTPA TIMM23 TINF2 TIRAP TJAP1 TLE4 TLR2 TM2D2 TM4SF19 TM6SF1 TMBIM1 TMBIM6 TMC6 TMED5 TMEM126A TMEM126B TMEM141 TMEM161B TMEM214 TMEM222 TMEM258 TMEM267 TMUB2 TMX2 TNFSF13B TNNT1 TNPO3 TOP3B TPP1 TPP2 TPRA1 TPST1 TRA2A TRA2B TREM1 TRIQK TRMT1 TRMT10B TRNAU1AP TRPC4AP TRPT1 TRPV2 TSC1 TSEN15 TSG101 TSNARE1 TSPAN32 TTC14 TTI2 TUBD1 TUFT1 TXNRD1 TYROBP TYW5 UBA2 UBA52 UBAP1 UBAP2L UBE2D2 UBE2F UBL5 UBR1 UBR2 UBXN11 UCHL5 UFC1 UFD1 UIMC1 ULK4 UPF2 UPP1 USP19 USP28 USP36 USP39 USP4 USPL1 VAMP4 VAPB VEGFA VEZF1 VEZT VILL VMP1 VPS28 VPS29 VPS36 VPS4B VRK3 VTI1A WAC WARS1 WASHC2C WASHC4 WDR20 WDR41 WDR74 XAF1 YARS1 YIPF1 YIPF4 YPEL5 ZBED11 ZBTB17 ZBTB35 ZC3H11A ZCCHC17 ZFYVE16 ZGPAT ZMAT5 ZMYM2 ZMYND11 ZNF140 ZNF148 ZNF160 ZNF195 ZNF207 ZNF211 ZNF227 ZNF266 ZNF274 ZNF326 ZNF394 ZNF410 ZNF429 ZNF44 ZNF468 ZNF518A ZNF557 ZNF561 ZNF655 ZNF706 ZNF76 ZNF880 ZNG1A ZNG1B ZNG1F ZSCAN26 ZZZ3
Column: 41375_2024_2249_MOESM6_ESM.xlsx-Table_S8_I_DSG_rMATS-Unnamed_1

Genes (858): AAMP ABCD4 ABHD11 ABHD18 ACAA1 ACBD6 ACIN1 ACP1 ACSL5 ACSS2 ACTN4 ACTR1A ADAM10 ADCK5 ADD3 ADGRE2 ADGRE5 ADGRG3 AGPAT4 AGTRAP AHI1 AKAP10 AKR1A1 ALAS1 ALDH3A2 AMBRA1 ANAPC11 ANAPC15 ANAPC16 ANKHD1 ANKRD17 ANXA2 ANXA5 AOAH AP1G1 AP1G2 AP2B1 AP3S1 AP5Z1 APAF1 APBB3 APH1B APLP2 APTX ARFGAP2 ARFIP1 ARFIP2 ARFRP1 ARHGAP30 ARHGAP9 ARID4A ARID4B ARL16 ARL4A ARL6IP4 ARNT ARPC2 ARRB1 ASAH1 ASGR2 ASNS ASPH ATE1 ATG13 ATG4B ATG5 ATG7 ATL3 ATOSB ATP2C1 ATP5MF ATP5MG ATP5MK ATP5PB ATP9B ATXN1 ATXN3 BANP BARD1 BCAP29 BCL2A1 BCL7B BECN1 BEST1 BFAR BIN1 BIN3 BIRC3 BNIP2 BORA BPTF BRD7 BRD9 BTAF1 BTBD1 BTD BTF3L4 BTG3 BTN3A2 C12orf57 C1orf162 CALML4 CAMK2D CAMTA1 CAP1 CAPG CAPN7 CAPZA1 CARD19 CARD8 CARS1 CASP3 CASP4 CASP8 CAST CATSPER1 CBLB CBLL1 CC2D1A CCDC18 CCDC186 CCDC88A CCL4L2 CCNL1 CCNL2 CD109 CD163 CD164 CD300A CD33 CD44 CDA CDC27 CDC37 CDC42 CDC42SE1 CDC5L CDK5RAP1 CEP63 CEP83 CERT1 CES1 CFLAR CHD2 CHD8 CHIC2 CHKB CHURC1 CIAO2A CIRBP CKLF CLCN6 CLEC16A CLEC4E CLEC5A CLEC7A CLINT1 CLK4 CLN3 CLTC CMC1 CNBP CNOT1 COP1 COPZ1 COQ10B COX20 CPSF4 CRADD CRCP CREB1 CRELD1 CREM CRTC2 CRYBG1 CSNK1A1 CSNK2A1 CTBS CTNS CTSA CTSB CTSS CWC25 CWF19L1 CXXC1 CYB561A3 CYBA CYLD CYRIB CYTH4 DAGLB DALRD3 DCAF11 DCAF8 DCLRE1C DCTD DCTN2 DDIT3 DDX27 DDX46 DDX5 DDX50 DDX55 DENND10 DENND4A DENND5A DEPDC5 DFFA DGKA DGUOK DHDDS DHRS9 DHX15 DHX35 DLGAP4 DLST DMAC2L DMTF1 DMXL2 DNAAF1 DNAJC3 DNAJC7 DNMBP DOLPP1 DPH2 DPP8 DTNBP1 DTX2 DVL2 DYNC1LI1 E2F6 EED EEF1D EEF2KMT EGR2 EIF4A2 EIF4G1 EIF4G2 ELF2 ELK3 ELOF1 ELP2 EMC1 EMC7 EMC9 EMSY ENDOV ENOSF1 ENTPD6 EPB41L3 ERBIN ERCC1 ERCC3 EWSR1 EXOSC9 FAM120B FAM13B FAM204A FARP2 FBXL4 FBXO38 FBXW11 FCGR2A FCGRT FGR FIBP FIP1L1 FLOT1 FLVCR2 FNBP4 FNDC3B FOXN2 FOXP1 FRMD8 FRS2 FSD1L FUCA2 FUS FYRD1 G2E3 G3BP2 GABARAPL1 GADD45A GADD45B GALK2 GAPVD1 GAS2L3 GDAP1 GGA3 GIGYF2 GIT2 GLMP GLRX3 GLYR1 GMPPA GMPR2 GOLGA4 GOLT1B GOSR1 GOSR2 GPANK1 GPBP1 GPBP1L1 GPR137 GRN GSAP GSTO1 GTF2A2 GUK1 GUSB GZF1 HBP1 HBS1L HDAC2 HERC4 HERC6 HIF1A HLA-B HLA-DMA HLA-DRB1 HMGCR HNRNPA2B1 HNRNPC HNRNPD HNRNPDL HNRNPH1 HNRNPH3 HPS1 HPS5 HSD3B7 ICE2 IDH3A IFI16 IFI44 IFT88 IGFLR1 IKBKE IL10RA IL1RN IL31RA IL4R ILF3 IMMT INO80C INTS12 INTS13 INTS14 INTS4 INTS8 IP6K2 IRAK4 IRF1 ITCH ITPR1 JMJD1C JOSD2 KANSL2 KARS1 KAT6A KAT7 KATNIP KDM4A KIAA1191 KLHDC3 KLHL8 KMT2C KPNA1 KXD1 LACC1 LAIR1 LARP4 LDLR LGALS9 LIG4 LILRA2 LILRB2 LILRB3 LIN54 LMBRD1 LMF2 LNPK LRCH3 LRRFIP1 LSM7 LSM8 LST1 LUC7L LY6E LY96 LYPLA1 LYRM1 M6PR MANBA MAP3K8 MAP4K4 MAPKAP1 MARCHF6 MARCHF7 MARK3 MCTP1 MED13L MED17 MED6 MEF2C MEI1 METTL16 METTL5 MFF MFSD8 MGAT1 MIA2 MICAL1 MICOS10 MIER1 MINDY3 MIS18BP1 MLF1 MMP19 MPV17 MRPL18 MRPL52 MRPL55 MRPL9 MRPS18C MRRF MS4A6A MS4A7 MTERF1 MTFR1L MTHFD2 MTHFD2L MTIF3 MTMR10 MTMR14 MTMR2 MTMR3 MTO1 MTSS1 MUTYH MVP MX2 MYCBP2 MYNN MYO1G N4BP2L1 NAA60 NABP1 NAE1 NAMPT NAP1L4 NASP NBN NBPF14 NCF2 NCOR2 NDE1 NDEL1 NDUFAF1 NDUFAF7 NEDD9 NELFE NEU1 NFKB2 NGLY1 NKTR NLRP1 NLRP3 NME6 NOAZFP NOLC1 NOP16 NOP53 NPC1 NPL NPLOC4 NPRL2 NR1H2 NR2C2AP NR4A1 NR4A2 NRG1 NSRP1 NSUN2 NSUN4 NT5C2 NUCB2 NUMA1 NUP50 NUP58 OCIAD2 ODF2 OGDH OLR1 OPTN OXA1L P2RX4 PAK1IP1 PALM2AKAP2 PAM16 PANK4 PAPOLA PARP2 PBRM1 PCBP2 PCGF3 PCK2 PCM1 PCNX4 PCSK7 PCYT1A PDCD6 PDCL PDE4DIP PDLIM7 PDP1 PECAM1 PELI1 PEX16 PFDN5 PFKL PGM3 PGS1 PHC1 PHC3 PHF1 PHF20 PI4KB PID1 PIGG PIGT PIK3CB PIK3R6 PILRA PKM PLD3 PLK3 PLPP5 PLPPR2 PLSCR1 PLXNB2 PNPLA8 POC1B POGK POLB POLG POLK POLR2D POLR2J3 POLR3C PPHLN1 PPIH PPP2R5C PPP3CB PPP4C PPP4R3B PREB PREPL PRG2 PRKAR1A PRPF18 PRPF39 PRR13 PRR14L PSMA3 PSMD12 PSMD4 PSMG4 PTGR1 PTGS1 PTMA PTPRC PUM1 PXN R3HCC1L RAB31 RAB5IF RABGGTB RABL2B RAC2 RAD51D RALY RAPGEF2 RASGRP2 RASSF4 RBM23 RBM39 RBMS1 RBPJ RCE1 RESF1 RFWD3 RGS13 RHBDD2 RHEB RILP RNASEH2B RNF10 RNF13 RNF144B RNF34 RNFT1 RPE RPL41 RPL7L1 RPP14 RPRD1A RPRD2 RPS6KB2 RPS9 RSRC1 RSRP1 RTCA RUFY1 RUSC1 RWDD3 SAFB SAMD9L SAP30BP SAR1A SARNP SCAMP1 SCAMP2 SCYL2 SDHAF2 SDR39U1 SELENOF SEPTIN2 SEPTIN7 SERBP1 SERGEF SERPINA1 SERPINB2 SERPINB6 SETX SFI1 SGMS1 SGPL1 SGSM3 SH3BP2 SHLD2 SIGLEC10 SIPA1L1 SIRPB1 SIRT2 SKIC2 SLAMF7 SLC11A1 SLC25A16 SLC25A19 SLC25A26 SLC26A6 SLC2A3 SLC35A5 SLC35D4 SLC35F5 SLC36A1 SLC39A9 SLC3A2 SLC43A3 SLC50A1 SLC68A1 SLC6A6 SLC71A2 SLC7A7 SLC9A8 SLFN12 SLTM SLU7 SMAD2 SMARCB1 SMG7 SMIM29 SMNDC1 SMPDL3A SNRNP70 SNRPN SNX11 SNX16 SNX20 SNX5 SP100 SPAG9 SPECC1L SPG11 SPNS1 SPOP SREK1 SRPK2 SRRT SRSF3 SRSF7 SSBP1 SSR2 ST3GAL1 ST3GAL6 ST8SIA4 STAM2 STARD3 STAT3 STAU1 STX16 STX4 SUPT20H TANGO2 TANK TAPBP TARBP2 TBC1D22A TBC1D7 TCERG1 TCF7L2 TDP2 TENT2 TEP1 TFPI TGIF1 THADA THAP12 THEMIS2 THOC1 THTPA TIMM23 TINF2 TIRAP TJAP1 TLE4 TLR2 TM2D2 TM4SF19 TM6SF1 TMBIM1 TMBIM6 TMC6 TMED5 TMEM126A TMEM126B TMEM141 TMEM161B TMEM214 TMEM222 TMEM258 TMEM267 TMUB2 TMX2 TNFSF13B TNNT1 TNPO3 TOP3B TPP1 TPP2 TPRA1 TPST1 TRA2A TRA2B TREM1 TRIQK TRMT1 TRMT10B TRNAU1AP TRPC4AP TRPT1 TRPV2 TSC1 TSEN15 TSG101 TSNARE1 TSPAN32 TTC14 TTI2 TUBD1 TUFT1 TXNRD1 TYROBP TYW5 UBA2 UBA52 UBAP1 UBAP2L UBE2D2 UBE2F UBL5 UBR1 UBR2 UBXN11 UCHL5 UFC1 UFD1 UIMC1 ULK4 UPF2 UPP1 USP19 USP28 USP36 USP39 USP4 USPL1 VAMP4 VAPB VEGFA VEZF1 VEZT VILL VMP1 VPS28 VPS29 VPS36 VPS4B VRK3 VTI1A WAC WARS1 WASHC2C WASHC4 WDR20 WDR41 WDR74 XAF1 YARS1 YIPF1 YIPF4 YPEL5 ZBED11 ZBTB17 ZBTB35 ZC3H11A ZCCHC17 ZFYVE16 ZGPAT ZMAT5 ZMYM2 ZMYND11 ZNF140 ZNF148 ZNF160 ZNF195 ZNF207 ZNF211 ZNF227 ZNF266 ZNF274 ZNF326 ZNF394 ZNF410 ZNF429 ZNF44 ZNF468 ZNF518A ZNF557 ZNF561 ZNF655 ZNF706 ZNF76 ZNF880 ZNG1A ZNG1B ZNG1F ZSCAN26
Column: 41375_2024_2249_MOESM6_ESM.xlsx-Table_S8_I_DSG_rMATS-Unnamed_2

Genes (353): ABCD4 ABHD11 ACAA1 ACIN1 ACTN4 ADGRE2 ADGRE5 ADGRG3 AGPAT4 AHI1 ALDH3A2 ANAPC11 ANAPC15 ANKHD1 ANXA2 AOAH APBB3 APLP2 ARFGAP2 ARFIP1 ARFIP2 ARHGAP9 ARL16 ARL4A ARNT ASAH1 ASPH ATE1 ATG4B ATG5 ATG7 ATOSB ATP5MK ATP5PB ATP9B ATXN1 BANP BCAP29 BCL7B BIN1 BNIP2 BRD9 BTAF1 BTBD1 BTG3 BTN3A2 CAMTA1 CAPG CARD19 CARD8 CAST CCDC186 CCNL1 CD164 CD33 CD44 CDC27 CDC42 CDC5L CDK5RAP1 CEP63 CEP83 CERT1 CFLAR CHD2 CHURC1 CIAO2A CIRBP CLEC7A CLK4 CMC1 CNBP CNOT1 COPZ1 CPSF4 CRCP CREM CRTC2 CTSB CTSS CXXC1 CYLD CYRIB DDIT3 DDX5 DDX55 DENND5A DFFA DGUOK DHDDS DHRS9 DHX15 DHX35 DNAAF1 DNAJC3 DTX2 DVL2 DYNC1LI1 E2F6 EED EEF1D EGR2 EIF4G1 EIF4G2 EMC7 EMC9 ENDOV ENOSF1 ENTPD6 ERCC3 EWSR1 FAM13B FBXO38 FBXW11 FGR FIBP FLOT1 FRMD8 FYRD1 GABARAPL1 GADD45A GGA3 GLMP GLYR1 GOLT1B GOSR2 GPBP1 GSTO1 GTF2A2 GUK1 GUSB HERC4 HLA-B HLA-DMA HLA-DRB1 HMGCR HNRNPA2B1 HNRNPC HNRNPH1 HNRNPH3 HPS1 HPS5 HSD3B7 IFI44 IFT88 IGFLR1 IL10RA IL31RA INTS13 INTS4 INTS8 IRAK4 ITCH JMJD1C KANSL2 KATNIP KDM4A KPNA1 LACC1 LARP4 LILRA2 LILRB3 LSM7 LST1 LY96 M6PR MAP4K4 MAPKAP1 MARCHF6 MARCHF7 MED6 MEI1 MFF MGAT1 MIA2 MRPL9 MRPS18C MRRF MTHFD2L MTIF3 MTMR14 MTMR3 MTO1 MTSS1 MUTYH MYCBP2 MYNN NABP1 NAP1L4 NBN NBPF14 NDEL1 NDUFAF7 NGLY1 NOAZFP NSRP1 NSUN2 NSUN4 NT5C2 OPTN OXA1L PAPOLA PCGF3 PCK2 PCM1 PDE4DIP PFDN5 PGM3 PHC3 PHF1 PI4KB PID1 PIGG PIGT PLSCR1 PLXNB2 PNPLA8 POLG POLK POLR2J3 PPP4C PRKAR1A PRPF18 PRR13 PRR14L PSMA3 PTMA PTPRC PUM1 R3HCC1L RAB5IF RABGGTB RALY RAPGEF2 RBM23 RBPJ RESF1 RFWD3 RHBDD2 RHEB RNASEH2B RNF144B RNF34 RPL41 RPS9 RSRC1 RSRP1 RTCA RWDD3 SAP30BP SDR39U1 SEPTIN2 SEPTIN7 SERBP1 SERPINA1 SETX SGSM3 SH3BP2 SIRPB1 SIRT2 SKIC2 SLC11A1 SLC25A16 SLC25A26 SLC26A6 SLC36A1 SLC39A9 SLC3A2 SLC43A3 SLC50A1 SLC7A7 SLC9A8 SLTM SMARCB1 SMG7 SMNDC1 SNRNP70 SNRPN SP100 SREK1 SRSF3 SRSF7 SSR2 ST3GAL1 ST3GAL6 STAT3 STAU1 STX4 SUPT20H TANGO2 TAPBP TBC1D22A TBC1D7 TCERG1 TCF7L2 TDP2 TENT2 TFPI THOC1 THTPA TINF2 TJAP1 TLE4 TLR2 TM6SF1 TMBIM1 TMBIM6 TMED5 TMEM126A TMEM214 TMEM267 TNPO3 TOP3B TPP1 TPRA1 TRA2A TRMT1 TRPC4AP TRPV2 TSC1 TSG101 TUFT1 TXNRD1 UBAP2L UFC1 UFD1 UIMC1 UPP1 USP39 USPL1 VEZT VILL VRK3 WARS1 WASHC4 WDR41 YIPF4 YPEL5 ZBED11 ZBTB17 ZBTB35 ZC3H11A ZNF148 ZNF266 ZNF274 ZNF326 ZNF410 ZNF557 ZNF561 ZNF655 ZNG1A ZNG1B ZNG1F
Column: 41375_2024_2249_MOESM6_ESM.xlsx-Table_S8_II_DSG_match-Unnamed_1

Paper: PMC11147767 (part 4 of 4)
